Source: Rummagene, which extracts columns of genes from supplementary tables. Genes are given as human symbols even where the study used another organism, and not in the table's order.

Genes (49): RPL8, PSMC4, TOP2A, AURKA, PPP2R5D, SSR3, SF3B4, PSMB5, RNPS1, PSMA7, PLK1, RPS18, PRPF4, PSMD6, PRPF3, CCNB1, PSMB4, MCM7, POLR2H, ASF1B, RPS13, SEC61A1, RPL28, RBM17, PSME3, RPN1, SSR2, BUB3, PSMD12, PCNA, RPL17, RPN2, MCM3, OIP5, CHERP, PRCC, POLR2I, GPKOW, SNRPC, SF3A2, CENPA, AURKB, RPS21, SF3B5, RAD54L, HNRNPU, GTF2F1, HNRNPA1, SNRPD2
Column: ott-12-5153.nxml--Name
Caption: follows: SNRPD2, SF3B4, HNRNPA1, SNRPC, HNRNPU, RNPS1, POLR2H, SF3A2, PRPF3, POLR2I and so on (**Table 1**)  Top 50 in PPI network ranked by MCC methodSNRPD2SF3B4HNRNPA1SNRPCHNRNPURNPS1POLR2HSF3A2PRPF3POLR2IGTF2F1GPKOWSF3B5RBM17PRCCPRPF4CHERPPLK1AURKBAURKAPSMD12PSMC4PSMA7PSMB5PSMB4PSMD6SHFM1PSME3BUB3PPP2R5DTOP2ACCNB1CENPAASF1BPCNAMCM3RAD54LOIP5RPL8RPL17SEC61A1RPS18RPS13MCM7RPS21RPL28RPN2RPN1SSR3SSR2

Paper: PMC6612290
